Paper: PMC8506969 (part 1 of 2)
Source: Rummagene, which extracts columns of genes from supplementary tables. Genes are given as human symbols even where the study used another organism, and not in the table's order.

Column: mmc2.xlsx-Table_S1-Unnamed_2
Caption: cells. Venn diagram indicated 100 common genes among these selected genes (Figure 1A and **Tables S1**)  Table S1. List of 1,517 upregulated genes by NRF3 overexpression in H1299 cells (Fold change ≥1.36), related to Figure 1A
Genes (1279): PNPT1 NPC1 CHCHD7 FZD6 OR52K1 PPP1R14C LRIG1 DAP OR1A1 DNAH6 PEA15 LIPC POLR2H GBP2 CPSF7 CLDN1 OR2M3 NAA16 GALNT4 TIMM44 OR11H6 PRSS50 EZR CCND1 SLC25A15 ZNF566 THADA TENT4A CCN2 NADK2 MYPN KLHL24 LIMCH1 BRIX1 EPHA2 CHIT1 ARSJ SPMIP2 SS18L2 SELENOI ABHD5 ABCD2 RPL21 TIMCC DNAJC21 CLTA PDE12 DGKZ TRIM38 FNBP4 LAMA5 DACH1 CARD6 MPP7 RFTN1 BAMBI MEMO1 ETS2 FGF3 FSHB OBI1 CUTC NFIL3 SLC7A1 PLK3 CHST11 PICALM PPP1R15B GCG SERPINB7 TMEM255A FHL1 TACC2 CPAP UBA3 TDP1 SFXN2 TXNDC9 PSMC3 ZNF583 PGAM1 ERLIN1 BRD9 PRDM7 SLC46A3 PTX3 CCDC82 FUNDC2 POTEG FBXO45 OR5AS1 WASF3 OR5M3 THAP12 CEP83 ANKRD39 VEGFA TGFBR2 GRPR SIM2 OR2F2 PIWIL3 MRS2 EI24 FBRSL1 RNF138 RNMT MOSPD2 BUD13 MMP1 TCF19 USP44 ASAP1 SOD2 TSN PPP2R2D FAM149B1 TMPO OPHN1 PPM1G C2orf76 CCNE2 NSMCE4A FOXP3 ECHDC1 AP3M1 APAF1 CCR4 STARD9 SNRPF NARS2 MPIG6B OR1L3 HAUS6 PCGF5 TIPIN CCSER2 PTPN2 RPS24 HOXD10 CLRN2 PTGES3 ABCE1 CABLES1 DDI2 NEMP2 ZNG1A TIMM9 PYDC2 FHL3 SPINT4 PRKCI FLT1 LYRM7 VPS37A PRKCD DDX4 CFHR2 TMEM40 MTMR12 CDADC1 RBM25 CARD8 PPA1 RPS27A TTL FAM90A1 CCDC88C LVRN PTPN21 DEFB119 FLNC PLCB4 NOLC1 DUSP7 NFKB2 TC2N FRA10AC1 IQGAP2 PUS3 CCDC186 MAP6D1 PTPN11 ELMO1 ARHGAP23 BMP6 ZKSCAN8 UBE3C SLC25A19 MGAT4A CABYR PDSS2 SSBP1 LYAR TNS2 CHPT1 TBX15 HPDL MROH1 NUP155 NHLRC3 RBMS1 CCDC73 CKB ZNF639 NUFIP1 KLF5 INPP5A SLC16A3 MTMR2 SLC3A1 SERTAD2 LGALS13 RPF2 A2ML1 PSMG2 PPP1CB WDCP ICE1 OR9A4 LIFR OR2D3 ZNF519 ARHGAP29 LIMA1 MELK ENTPD7 CYP2F1 EPS8 MTSS1 IFRD1 NTN4 BUB1 TXNDC8 ZNF354B CITED2 TFAM XPOT GALNT1 AP1M2 KIAA2013 KLRC4-KLRK1 KIF1C MAGI1 SEC23IP CALD1 SOWAHC POLR1B CLDN16 TMC1 ZNF536 METAP2 GOLPH3 ESD CCN1 TGDS ANKRD1 KIF15 NTM DCAF12 OR4C13 TXLNB DNA2 NFE2L3 CDC25A DNAH14 SLC7A11 ZBED11 SLC25A16 KCTD12 DDR2 CLCA1 PLEKHG7 ZMYM5 KCMF1 MC5R FAM76B TGFB2 CCL2 INSIG1 TNKS2 TSPYL1 GNPNAT1 NPM3 CXADR COA4 GTF2H3 SFR1 FSTL1 TRIM72 TAF4B NLGN1 CDKL5 SHROOM3 AZIN1 RFXAP PRKAB2 NMT2 LAMB3 LRRC4C UCHL3 MCU TMEM216 TRAPPC8 KRT74 SLC7A5 RAB31 NEUROD1 TTC21B RAI14 RANBP1 PLEKHA1 RFESD OR5K1 SLC20A1 HOXD8 H2BC14 OTULIN DDX21 USP25 TRIM27 SPRYD7 SLC35F5 CKAP2 TSPAN33 CCDC169-SOHLH2 RPS25 LTA4H PMAIP1 ISOC1 MICU2 APOBEC3G PRKAB1 TRIO CACHD1 TAPT1 FRMD6 DTWD1 BLMH PAK1IP1 HYLS1 CEP76 KLF15 ATF3 MB21D2 NEO1 HHEX RHOBTB3 RGS7BP NHSL2 LCLAT1 KDM1B PDLIM1 NR2C1 FEN1 SLCO4C1 CLIP4 BCCIP FCF1 MAB21L4 AFAP1L1 EXOC6 HEATR5B WWC1 ZNF140 ANAPC5 PPM1E PRKG2 GNPAT KRTAP6-2 HBE1 NUAK2 DARS1 GZMH STRIP2 RBM26 PSMD2 OSBPL6 SAMD8 SBNO1 NTS OGFRL1 ZSCAN30 MEF2C ANKRD36B LMOD3 GPRC5A KRT79 CSF1R PROSER1 ADRB2 SUFU RPL13A UTP15 RPIA PAWR TPMT INO80C DDX10 EXOSC1 UBE2N FGF1 ATP11B GART SERPINI2 VPS36 PRG3 ACTR6 PPP4R2 TSLIG3A SORL1 MRGPRX3 OR51V1 ETS1 GMDS MRTO4 CPQ UCHL5 EIF1B ELOVL2 CENPO ACTR3 TET3 CHCHD1 CMA1 PRKD3 TNFRSF10D DDX18 ADGRG6 FABP5 GLUD1 BEND4 ARIH2 SH3TC2 CFAP97D1 PTGIR CD55 TFPI CHKA COBLL1 TAB2 RFC3 STEEP1 TAS1R2 PUS1 B3GLCT ABHD3 THOC1 UGCG LIMS1 TMCC3 FDXACB1 DGKH AMOTL2 GADD45B TBCCD1 SYN2 MAGEL2 MTHFD2 THOC7 UTP20 CDC20 MTIF3 LRRC20 UNC50 C18orf21 DENR ACAT2 DNAJC19 MYCBP2 CSH2 PTPRZ1 NXN TMEM138 MCM9 PHF11 CDC45 PTCH2 ZNF367 TAF1D PSMD9 CIART GRK2 ASNS VRK1 ATP6V0A2 ZNF704 FAM204A PELI1 ST6GAL1 RPS3A TOR1AIP2 HELLS ANKH EFNA5 EIF5B CDKN2B MRPS9 GBE1 PYROXD1 ANPEP CWC15 RND3 SUCLA2 GHITM APPL1 ZNF578 MBOAT1 C1orf94 ANXA7 DUSP22 KCNJ10 RBMS2 GAS6 BHLHE40 ATAD1 VDAC2 ZDHHC6 TXNRD2 MPV17 OTUD3 NCR3LG1 MSMO1 SEC14L1 ZNG1E NUP43 SLIT1 EPAS1 ICAM3 TRIP13 BLTP3B MOCOS LRPPRC CTBP2 CENPA TARS1 OR2T10 ATOH7 YIPF4 ABCC4 BRCC3 GTF2A1 REV3L LY75-CD302 FAM107B G6PC1 RPS6KA5 CRISPLD1 ARHGAP19 MIX23 KITLG PM20D2 FAM9C SHMT2 ENPP6 SPAST IZUMO2 POLR3G ATPSCKMT OSBPL1A FYTTD1 UPP1 HDHD5 MTRR FBXL22 LRRC63 SIGLEC16 RASL11A CD74 UFM1 TM9SF3 PRKCE CKAP2L PCDH19 H3-5 RHOB CIAO1 EEF1E1 ISCU MRPS5 ZNF487 RPL32 SLC35F2 WTAP SLC38A1 DNAJC24 POTEF ALDH1B1 CLIC4 SUPT7L IL36R C5orf34 IVNS1ABP ARHGDIB GCLM HMGCR PEAR1 MIB1 STARD13 NAT10 UBR7 TPRKB MTG1 GPC5 GRB14 SRSF7 CMTM6 CRIM1 POLR3B MCMBP ACSL1 EXOSC8 NUP37 SLC25A28 WDR70 ENOX1 TLL1 GPT2 KLRC4 WDR36 VEPH1 RAB43 GSTT4 RBBP8 PTPN4 AOX1 MTERF3 THUMPD2 CHIC2 DDX50 SSH1 SIRAL1 DLX3 MED10 DDX46 COP1 TMEM267 POLL SLC1A5 KMT5A RAB11FIP2 WDR43 CTTN DDIT3 CAV2 PI15 SMS CEBPZ POLR1E EIF2S1 CPM PPIF CNKSR3 C19orf33 NAMPT NIFK FSAF1 MRPL42 RIOK3 KDM7A POC1B HIGD1A INSC CD101 IL20RB TBC1D30 CEP192 NR4A1 RNF38 GLRX3 CYP2C8 GPN1 UVRAG DUSP6 TATDN1 C10orf62 ANAPC10 BIRC3 HOXD13 DCPH1 OR4P4 BKGD KPNA3 TAAR5 GCC2 OR10K2 CDC42EP3 CPXM2 CCDC93 F13A1 SNRK DDIT4 DROSHA PDE8A PCGF6 GPD1L DDAH1 IMPACT EIPR1 BUB3 PSG3 TBC1D8 RCN1 EIF4A2 SMCHD1 NDST2 DCUN1D5 PSMD14 FOXQ1 MME USPL1 LMNB1 LGR4 ZRANB1 RBM34 TUBE1 SRRD KLRC1 RGPD5 VAPA LTV1 ADM CAMK1D RPP30 KDM5D SGK1 PER3 DCP2 S100A16 NOM1 NAV1 SPART DNAAF2 FAM135A PWP1 PLPP3 CBS BCAS2 RAD1 ORM1 TRIM8 SLC26A3 SART3 PPP1R13B LY6K FBXL3 TSPAN12 LRCH1 TMEM272 KIF13A DHCR7 CCDC9B PLEKHA3 PAPSS2 RIMOC1 LACC1 CDC23 RPS26 CTH TLCD5 SRFBP1 ZFP36L1 SESN2 EEA1 CEP152 CPPED1 ZNF582 CECR2 PEX26 SLC6A5 CLPTM1L TP53BP2 IKBIP CAPN1 GPM6B TDRD3 PSMG4 ATE1 PAXBP1 ADK ZCCHC8 CLDN10 LATS2 SLC35G1 PHGDH FASTKD3 RBP7 RBMY1B GOLGA4 API5 ASXL2 TPH2 PSMD6 MDH1 SS18 BIN2 MTHFD1L ALAS1 MAML2 FBXO11 SMC3 SFMBT1 STC2 DUSP5 HSPA6 KLF4 TFRC CNOT11 EIF2S2 KIF20A GRK3 CDH2 SLC25A33 TEX261 RFPL3 C1D PPP4R1 NT5DC3 TAS2R4 SLC16A1 CCNC PXDC1 TMEM126B MRPL48 RANBP2 UBE2NL PRXL2C MRPS30 PTDSS1 TNFSF10 CEP55 RRP12 PAM ASRGL1 MKI67 TYRP1 LIMD1 MYO1D NCAPD3 ELF1 SPACA5B PLGLB2 GMNN PLAC8 TBC1D4 PNO1 MLLT3 PGM5 PCID2 LHFPL2 PAIP1 RAET1E SLC25A51 ABCF2 TUBB6 MRPS18C SLC29A2 ATP1B3 DEPDC7 OR13F1 ALG5 EIF4EBP2 IFFO1 LILRA1 IKZF5 KRT18 PGM2 NOC3L VEZT TFAP2D IFIT5 HECA EDRF1 KIF11 RPL7A NUP160 RAB10 FHIP2A CYP51A1 HRK OR11G2 SNRNP48 THSD1 N4BP2L2 SELP ARAP2 IMMP1L PLEK2 MICU1 SCHIP1 PDE4B SERPINE2 SBDS RGS2 NT5C2 GAREM1 USP35 ALDH1L2 SASH1 ZNF679 RALB BCAR3 GRAP ROCK1 NCK2 DDIAS AVPI1 DSP SKA3 PTEN SF3B6 OSBPL10 PNLIPRP1 BTG1 CXCL2 DKK1 RHEB ZBTB44 FCHSD2 OR52E6 FHIP1A ZNF320 ANKRD36C HTR3A MAML3 ZNRD2 SP6 SDHD DIABLO C6orf62 DKC1 CALHM4 TRMT11 INPP5F RPL22L1 ASCL2 EHD4 LIPT1 LSP1 CAND2 OR6C75 MED13L PHLDB2 AFG2A OR4A47 ANKRD49 RGPD2 PLAG1 TES TSPAN14 PDHX PCK2 SNRPD1 TMTC3 THNSL2 RPL37 LEF1 ZBED3 CT55 UTP6 FLNB PLK2 NCOA7 SPATA31C1 DNMBP DCUN1D2 STAMBPL1 HMX2 MSH2 FOSL1 TAF5 FGD6 FAM89A RUSC2 GCA EOGT E2F7 ZNF24 MIMS1 LEMD1 HMGCS1 GRAMD1B BTAF1 RLIG1 NUDT4 STX3 ITSN2 GTF2F2 WDR91 BLID CHAC2 ALDH18A1 CDC16 MID1IP1 RGS10 UTP14A CAMKMT NEDD1 CCDC68 RBFOX3 BCAS4 SCN9A MGLL ZC3H14 CD3D RSL24D1 DSG2 TMEM45B CA6 CAMK2G ARG2 ZNF699 MRPL33 HK1 RMND5A UQCRFS1 TMEM177 MAP6 FOXL2 SEC24C SCML1 POMP RMC1 TGM2 CPB2 P4HA1 EID3 VIPR1 CALM2 PAQR3 PSAT1 GLIPR2 WAPL NID1 ZNF146 CAPN11 DNAJC9 DIAPH3 RNF125 TSFM WFDC10A S100A4 MT-ND2 ALG11 STX11 CDK8 SLC30A6 SPO11 ZNHIT6 PAX6 CCDC167 DBI PDZD8 SLC2A1 TM4SF18 SHLD2 NKAPD1 MAN1A1 JMJD1C KCNQ1 ETF1 ACP1 ZNF587B GNB4 INTS6 JDP2 TMEM123 PPARG PDCD4 CFAP221 CHUK C5orf22 NKAIN2 TNFSF15 ZNF404 INA PROSER2 PARM1 KPNA5 SLC5A6 UAP1 RIOK1 CTDSPL GPAM PDCD11 ZNF45 SKP2 TRPC4 DRAM1 DOCK4 TTC39C MECOM EIF1AY MICAL2 SACS XPO4 POLR1H COX7A2L ZFAND1 RPL34 FOXN2 YPEL3 SLC41A2 LYZL1 MERTK CCDC59 SMC6 GDF15 RFC5 RABGGTB MRPL35 EEF1AKMT2 AMMECR1L ABRAXAS2 ARHGEF12 SLC3A2 DNAJB6 TAS2R9 STRN CLSPN PLAAT3 WBP4 POLR2D NSUN2 RUFY2 PDCD1LG2 PTPRF CCDC138 NUP107 ULBP1 SC5D RGS22 TYW1B EXOSC3 SLC4A1AP SRBD1 CIMIP2C KIFBP IDI1 CWF19L1 JADE3 LLPH DMBT1 FADS3 TAGLN NDFIP2 CILK1 SYCP2L MAP4K3 SUV39H2 BIRC2 TUBB2B HDDC2 PIWIL2 SYDE2 OXCT1 CCT5 RFLNB EIF2B1 CREB3L1 EIF3A TXNRD1 CDC42EP2 MPHOSPH9 SLC1A4 ELL2 CDK17 ROBO1 AFG3L2 WASHC4 UBASH3B AMPH POLR1D ATP11A ANKRD36 ALKBH3 ELK3 OAT RADX ARHGAP18 SUPV3L1 ALG9 HIVEP2 SGPL1 RICTOR RRP15 AMD1 EIF3M NDUFA12 ATXN3 TMSB4Y OR51E1 CLTRN PPP1R21 SLMAP OR4K17 BDNF H2BC1 TRUB1 GNL3 REPS2 MYEOV GPSM3 OR5H6 BRCA2 UBE2B NOL7 KLRC2 MRE11 CHAC1 NHLRC2 ARHGEF28 UIMC1 ANKRD34B CFB NECTIN1 DDX55 FOXN3 ANXA3 CYP2C18 ZC3H8 POP5 BNIP3 SFXN4 ARSL KLHL29 FYRD1 RAN RGPD4 METTL15 ATP2B1 NOPCHAP1 DDTL OR3A3 PKIB TMSB4X RPSA H4C4 POTEE NUAK1 SHOC2 RASGRF2 S100A2 TTC27 SUGT1 SUB1 MRPL49 FLI1 ANAPC1 HMGB1 SYNE3 IL32 HERC4 SNRPG OR10H1 PSMC6 HOXB9 DRC11L ACTL6A FEZ2 DCLRE1A EBNA1BP2 CRY1 ACAA1 OR8H1 GOT1 MMADHC ANGPT1 ASAP2 SNAPC1 MCUR1 GREB1L TMEM126A OR2G2 CPEB3 RNASEH2B PRTG TDP2 RAB35

Column: mmc4.xlsx-Table_S3-Unnamed_2
Caption: indicated 100 common genes among these selected genes (Figure 1A and Tables S1, S2, **S3**)  Table S3. List of 2,910 downregulated genes by NRF3 knockdown in p53-deficient HCT116 cells (Fold change ≤−1.22), related to Figure 1A
Genes (1952): NAA30 LDHC KLHL11 TLE3 LRMDA TRPS1 LARP6 TOGARAM1 NR4A1 AOPEP VCAM1 ELF3 FLACC1 MEAK7 FDFT1 PIM2 PTCHD4 ANXA3 THRA OR4C16 GRHL3 SCN7A ITLN2 LRRC4C LARS2 ADGRE1 FBXO28 OTUD4 PANX1 MISP EDDM3B MKRN1 ART3 ARID2 RNGTT KYNU PLIN3 THBS1 ANP32A LY6G6C NUB1 PLA2G3 TES GSDME CLCN1 DHX33 BCOR PTPRN FMN2 GUCY2D GRIK3 EPB41L4A LRRC46 ORAI3 IRF2BP2 HCAR3 GAB1 ICOS H3C8 ARHGEF18 OR14J1 ATP6V1C1 RASSF6 CDCA4 DRC2 GALNT17 KRT80 MLC1 SDE2 ITGA6 TEX13B CARD18 CORO6 SAT1 DIABLO ENC1 FAR1 PTPN3 MRGPRX4 MCM9 OR5AK2 XKR8 TIPE1 PCDH1 TAB2 ITPKC RFTN2 TMED6 OR4C6 RXRG SEMA4B MIIP SLC7A11 OR6C70 HPS6 MRGPRD PDK2 CLEC6A FITM1 LMBRD1 LAMP5 SORBS1 ZNF280A DNER RHOBTB3 CFHR3 ORAI2 LRRFIP1 EIF2AK3 HOXA1 TGFBR1 FLG CHKA OIP5 CASZ1 GSK3A SH2D4B ZCCHC4 DRC12 SH3BP4 ASAP2 TNFRSF11A TAPT1 DRAXIN THAP10 ADNP UBE2H ID2 FAM117A RALGPS2 CATSPERT MYCL BCL9L FAP TXNDC15 ACVR1 PRAMEF2 TNRC6B AQP10 WDR44 RAB42 SIGLEC11 CYP2J2 GM2A TINAGL1 GOLPH3L LOXL2 HERPUD1 PPP6R3 TTLL5 NKX2-2 CKS1B KRTAP5-6 TMEM203 KCNMB1 CPOX SLC36A1 KCNS3 CBLB SPANXN2 APOBEC3B TP53INP2 ZNF154 FGF18 HSD17B13 DNAI3 RSPH4A HACD3 ALPK2 DBI IBTK NDRG1 CHRM3 DGUOK FBXO7 PTGER3 PTCH1 MUC4 SAMD8 CDC5L SWAP70 RLF VXN G0S2 TMT1A BHLHE40 PTAFR SCAMP2 OR5L2 EBLN1 WNT7A UTP3 CPXM2 SRPRA P2RY2 DUSP9 PIP4K2A ATP7A SMARCAD1 ARHGEF28 ZCCHC12 POU3F3 OR5W2 TNFSF13B FA2H ABCA12 RO60 GSTA3 RALGAPA2 EPB41L4B FBXO33 AJUBA KPNA1 SYT3 SCN3B DNAI1 UCK1 SPANXN5 SLC6A20 GOLGA5 ZSCAN26 ZBTB33 EMC3 ZNF404 OR2Y1 C8G VSIG2 RNF26 FOXN3 SHISA4 JAGN1 EPHA2 DUSP19 ADAM17 RRM1 SEC14L1 SYPL1 MAPK1 ECHDC1 PIKFYVE SNX19 ZSWIM1 POLR2A CLDN23 TAF13 ETV3 CASS4 CORO2A AMOTL2 PHOSPHO1 UNC5B PPIL4 YIPF4 ARHGEF17 UNC45B CR1L ZNF385A FLOT1 OTUD7A DLL1 ETNK2 IL1B PLEKHA3 CA14 SEMA4D KLK6 ARLN OAZ3 ACAT2 DAZAP2 SMAD7 USP30 NHLRC1 MXRA8 ATXN1 GRAMD2B RRAS PTPN6 HSPB8 OR13C5 FBXO39 VPS35 KDELR1 FRZB CLDN12 CDKL5 FADS6 TAOK3 ALDOC NFE2L3 TTYH3 GNPAT COG7 COPS7B RCN3 ARL6IP1 MAPRE3 MICU3 IL22RA1 BCAS2 KRTAP23-1 CEP97 AGXT ORM1 TM2D2 LSMEM2 DTYMK SNRK PTPRE ANKRD62 FUZ GLRA2 PPM1F OR10H1 OR1S1 SLC16A10 PLAT HBZ PLSCR4 POLR2K AFAP1L1 RBMS3 PCYOX1 KIAA0040 ABCD2 RASAL3 CRTC3 AXL OR1S2 SEC62 S100B H2AP HIVEP1 FAM234B CYP4F11 OLFML3 PGBD1 PPP2CB DRP2 CRIP2 ARHGAP29 ERI1 OR10G7 PINK1 CHRM1 CREBRF SHCBP1 TMEM236 RBMXL3 TTBK1 TCL1B ZBTB41 TCN2 YPEL3 CDC20B GUCY2C HMGCR RNF38 ZNF311 JAZF1 GAS2L3 PRXL2A GSTA5 NCCRP1 CCM2L FZD2 ESCO2 SACK1C ZC2HC1C SYNRG RFPL3 RAB14 TET1 VNN1 ASXL2 CYP26B1 ZNF423 PYROXD1 CSTF1 AIDA KRT8 CARNS1 ZNF560 ATP6V1E1 SOX1 JUNB TMEM120A CBLN4 KLF12 KLK4 GARIN4 BAIAP3 TMEM208 RAB18 USP38 PLLP SH2D7 FLCN BNIP3L ZNF148 SCGN PLCXD3 CD52 HIPK1 PGC MAOA DCAF8L1 CDC25B TUBB4A SLC12A2 SMAD3 GYPA CREB3L3 CD109 RRAGD IL15 KCNA10 GORASP2 APOBEC3C MEST PHACTR3 SRPX2 WDR20 FERRY3 NGFR ZNF140 GABRQ RASIP1 SPRY4 SKA1 THEM5 PELI2 SCD BTBD3 AVL9 NKAPL LYPD3 ZFAND5 NOL4L CMC2 MFAP3 HTR3E HLA-DPB1 WDR26 EPB41L5 CADM1 HAP1 CYP2S1 EYS KCNA5 MIA2 ERRFI1 TRAPPC14 PHC3 ANO2 DEFB116 ZNF441 SUPT4H1 PRKCQ MMP27 MET S100PBP ANXA11 SERPINB9 IFNLR1 GNS MYF6 VDAC2 ARL6IP5 HTR1D PI4K2A SERPINF1 SERPINB5 CTSB OTUD6A HOXC5 SLMAP MCC SAV1 YTHDF1 MAML3 ST6GAL1 RPL19 CCSER2 IPO8 CYRIA REN OR5AP2 KRTAP19-3 GDNF CRABP2 SYTL2 WDR72 CALCRL PTPN20 TRIM2 MTF2 RALB ZNF772 FBLN5 NXN GSTM1 SMPD1 PATE2 NUP50 DLX5 CLOCK SSTR4 SLC17A3 CNOT11 SSUH2 NEU1 AFF4 SLC35B4 PPP4R2 IFNA5 LZTFL1 PLEC EPOR SERPINB1 DMPK NEFM CDKN1A PLEKHM3 PPP1R15B ANGPTL2 LSM14B FEM1A HES1 SIRT4 MRPL46 ASB14 LIN28B PNO1 CAPZA2 HELB MT1H VCL SSR3 ATOSB SLC35F4 H1-0 PRAMEF12 TRIP12 SCGB2A1 AIRIM HOXA4 ITGAV OR52N1 ELF5 ERICH5 CALU NCOR1 FAM180A ARMH4 C11orf16 GNA13 EIF4G1 ANO6 SOCS6 HHIPL1 DBP F2R SEMG2 ANKRD12 ADAT1 GSKIP UGT2B28 PRM2 SULT1B1 KCNJ10 NCOA3 ADIPOR1 TNRC18 CACUL1 KLHL10 KIF2B SKIL USP13 CLRN1 GFRAL CAPN2 RC3H2 TOM1L1 TRIM23 KIF19 ACSL3 CECR2 ZSCAN18 XRN2 TCEANC SLC26A11 NIPA1 THAP2 ENPP7 CST2 FCHSD2 KIF3B ATP8B1 ATP6V0A2 TIGAR SECISBP2 ART1 CBLL1 DMRTA2 GBX1 GARRE1 CARTPT DOK2 EID3 AFAP1L2 E2F5 EVI5 SEL1L2 CASKIN1 KSR1 SENP2 SERPING1 GLI2 TOMM20L GLTPD2 DERL2 ELSPBP1 LARP7 SLC10A5 RNASE8 MGME1 NECAB2 USP10 DIP2B NAT1 PRSS8 ACOX2 LYRM9 TJP1 SLITRK3 IGSF3 TMEM37 NEK11 LSS RAB31 MAGED2 SRXN1 ZNF785 ZNF503 NDUFAF1 LCE3A SLC26A3 FIG4 IL10RB SCPEP1 FBXL17 USP2 PBXIP1 CFAP52 KCTD10 SENP5 SLC40A1 MN1 POFUT1 MIEF1 SKOR2 CA1 HOXA10 PMEL RFT1 LIPE CRYBB1 YES1 RAPGEF2 PTTG1IP ARSK MTX3 RSBN1 SPATA31H1 KPNA4 RTN4R MREG CLASP1 MRS2 ZDBF2 UXS1 STAU1 CDKN1B KLHL3 NEBL FBXL18 GEM TBC1D19 FOXP1 MSANTD1 ERCC4 AHNAK PANK3 ZNRF3 RNF169 TMTC1 FAM174B IL1RAP FAM222B TMEM255B TUBA3E DCP1A LRRC47 MEFV SPOCD1 RNF222 XIAP HIC1 LAMC2 ZNF365 MAP1A GSR RNF24 NRAP CEACAM1 XKRX NKIRAS1 SLC39A12 CFAP263 SPOPL TRPC6 TOB1 GTF2E1 IDI1 PLEKHG2 MTMR11 P4HA1 CNOT6 GPN1 ADA SDAD1 TTLL13 C18orf21 CPA3 TP53INP1 SF3B4 DRC3 LPCAT2 UPP1 CDK5R2 ARHGDIA SLC13A1 GBP2 BTBD8 C8orf58 RPS6KB1 CDK19 FPR2 GAREM1 SIN3A SOS2 SNN GPRC5C GPR137B KLHL2 TSPAN5 SNAI2 NAALADL2 PPP4R3A ABTB3 NOD2 DHRS3 HCST EFNB3 ACY3 TOLLIP TDRD7 ZNF507 GXYLT2 ESX1 NFKBIA RHOT1 OR51D1 VHL AURKA UHMK1 OR5P2 REP15 TMEM64 P2RX3 OR10G2 NRG3 LRRIQ1 TNS4 NMRK2 LEPROTL1 GTF2E2 PLPP3 TMTC2 PIP5K1B KRT78 RAVER1 SSR1 ZNF292 NR1D2 TGFBR2 ANTXR2 ADAMTS3 TEX101 CHADL SCNN1A WNT5B SST FAM110C NECTIN4 EIF1AY SCRT2 CAVIN3 CASTOR1 MIPEP USF3 WDFY1 SH3RF2 AGO4 MAGEB10 PDZRN4 CEP112 TSPAN13 CDC37L1 TMEM109 RGS9 MAB21L2 ANXA2 NT5DC4 RAB7A PCDHB16 RECQL RNF4 OR4C3 KCNK1 SEMA4A DNAJC16 LYSMD2 BMP2K ZMAT2 NBEAL1 HMGN4 CXCL13 CCNG2 GABRR3 RBM24 SYT5 SLC1A2 DHX29 SMG8 ANAPC16 CFAP77 DFFB UBALD2 MAP3K3 C2orf78 ID1 CNTD1 SPEN TBX3 UBQLN1 SECISBP2L ASGR1 SERPINA9 GPR62 ZNF639 MLLT3 OR51A7 EXOC3L2 ZBBX S100Z LGI2 PLEKHA2 GTF2A1 MMP16 LCP1 RAD1 GUCY2F PARP2 REEP4 TJP3 RPL15 WFDC5 MB21D2 GSTT1 LRRC71 LRRC3 CCDC186 KAT2B SNAP23 ABITRAM CPEB1 MYLK2 OR4A16 ITGA5 B3GAT1 KASH5 C22orf23 PDE1C RNF103 C1orf116 FBXW11 TNIP1 NFASC CILK1 LIPJ ASB7 HIKESHI PDE5A RGN ZBTB32 TNKS2 CHAC1 KRT12 MUC19 AMFR H2BC3 EIF2S3 STX1B SHISAL2B PPP2R1B POLR1F IL1RAPL1 ZNF429 TSPAN15 ELMO2 ALS2 ZNF778 PLEKHG1 PSTPIP2 PIAS1 NKX1-2 ZNF829 CHRND POLD4 DIPK1A THUMPD1 DLGAP4 TBC1D20 EGR2 MUC15 NOTUM IDH1 ALPL ELAPOR1 A3GALT2 DCAF10 RGL4 FOXO4 SIRT3 C5orf22 CCT4 NUFIP2 TMEM229B MIER3 RNF187 CTTNBP2NL E2F7 SYCE1 SNX9 PIGA MRPL37 OR8A1 CCDC171 FRS2 ZNF654 SAP30L FAM20B PLD4 OR8G3 CHIC2 AKT3 RICTOR NTSR1 FAM163B EDN1 GLMP ACOT1 CDCA8 RXFP3 SMAD1 SLIT2 OIT3 SRRM1 DRGX ELN SPG21 MSX1 ZFAND6 HMMR DNAJB5 PLAU DSTN RARB OPN1LW UBE2M LYZL1 PIP4K2C KLHL36 FBLIM1 BBS4 FFAR2 RETREG1 MOGAT2 UGT2A3 PFDN1 EXOC4 CMTR2 PALLD FHL5 SPATA31G1 SPRY3 ADSS2 CDH26 TMEM50A HASPIN PCDHB3 TMEM209 FBXO32 ANP32D UBE2R2 RND2 DYNLT1 SIX4 MAFG DUSP10 PRKCH S100A2 TRAF5 MFAP1 C16orf89 SVEP1 KDM7A ZNF550 DNAJB1 RRAGC LMBR1L BCL10 PGM3 ZMAT3 CD14 ZNF599 ADAM30 LGMN CDH20 SGCB ATP6V1D ABHD2 AK5 GADL1 SSMEM1 WSB2 IRF9 MCFD2 UBE3B CLDN10 ZNF136 RASSF2 STMN3 C1GALT1C1 KRT9 SERPINE1 RPRD1B UPRT IMPDH1 PSENEN CHCT1 KRT5 VTI1B RCAN3 RPN1 RDH11 FGF1 KRTAP19-5 NUP58 EFHB SLC44A2 DOLK NOS1AP HNRNPD KDM1B KCNMB4 MKLN1 DMRT2 PEX12 CCT6A CFAP300 TUBB2A DEFB115 GPIHBP1 SYT17 ZNF677 ELOVL3 MTDH RTN2 STX11 H1-8 NEK7 AGPAT4 CLDN4 GABARAP AKAP12 NANOS3 YIPF3 GALNT9 HELQ HMGCL ERG28 ATMIN PKLR TMEM82 POLDIP3 MOSPD1 FGF13 JCAD TOX LMOD1 TMOD1 DMAP1 RHBDD2 MSRB1 TRIM31 TWIST1 CDCA2 TP53AIP1 OR5B17 MYH15 CUL2 TFAP2B ANKRD44 TRIP4 SNX33 ROCK2 RNF217 CSNK1A1 NEO1 KLHL15 TULP3 RHOU RIMKLA ADAM9 OR5L1 BLK PHLDB3 MYOG SPPL2A SFT2D2 ADAM32 H2BC12 PTEN EFR3B CYB5B LTBP3 BCL2L15 CASQ2 KCTD6 SEZ6 GFI1B FCGRT MAP3K20 TMEM139 FYB1 ALYREF FURIN OR52E8 MTMR12 ZXDB ABHD6 GPR146 LRRC34 TMEM87B OR4M2 B3GALT2 OR4C13 SYT6 LMNA FAT1 OR6Q1 LITAF CCNYL1 WRAP53 LRRIQ3 TMEM270 DNAJB9 ARL8B FSCN1 HOXA7 LINGO2 CYP24A1 EPHB3 WWTR1 ACVR2B LSM11 NANOS2 ISCA2 TMEM45B TMEM170A SNX21 OPTN TMPRSS13 FRMD8 TMEM45A PPP1R1A MYL4 BLOC1S6 PCDHB7 CYTH3 CCNE1 MSI1 SPOCK1 MLLT11 CEACAM21 SPATA7 GALM CD5 FEZ1 H2AX MYD88 ERAP1 ST6GALNAC2 USP43 MT1X HOXC13 USP22 SSC4D MPV17L2 GIT2 IRF4 SLC9A1 PELI1 DSCC1 UBFD1 VPREB1 CLIC2 CFAP97D1 SUSD6 OR5BS1 GPATCH4 CNRIP1 CDK6 CDK2AP2 VPREB3 FAM50B CTDSP1 SALL3 C1orf54 ZNF563 COMMD7 GLS2 HSPA2 H2AZ1 HCCS CDPF1 SC5D EFTUD2 STPG4 KMT5A ETV5 RELA FN1 CDC14C ISCU MCOLN1 CRYGN SLC2A12 TAF2 ATP12A TAAR1 TNFRSF1A C21orf91 ZNF14 ANGPTL4 HIP1 MYADM PNLIPRP2 GOLT1B SCGB3A2 RHOC PPM1N ABHD13 CCDC136 MALT1 SNX6 ACKR4 LMAN2L B4GALT1 ELOA2 RAB1A WFS1 FRA10AC1 JAKMIP2 DNTTIP1 POSTN PIK3CA RAB12 LPA RTN4 CORO1C CIART SERPINA3 HOXA2 SYT4 CHD2 MMD WBP2 SPRR2A KCTD2 WIPF2 RBPMS PRKAA2 GPRC5A KCTD11 PCID2 TRPV6 MYL12A RBM33 SEC24D WFIKKN2 PDPN TMC8 MT4 KLC4 B3GALT6 XPO4 CIMAP3 DNAH12 TBC1D22B ENDOD1 SLC25A35 LDB3 H2BC13 KIF3C WASF2 SLC7A8 CCDC27 CCDC89 S100A3 GNB4 OTX2 TNFAIP3 STX3 TRERF1 LGR4 BAAT KATNAL1 TMEM74 SFXN1 CIMIP5 MT-ND6 SPRR1A DUSP4 C1orf87 VWA5A GSTM5 FAM168B TACO1 BAMBI PPEF2 RNF19B TMED8 CGRRF1 LRIT3 CFAP299 MAPK9 NSL1 S100A16 SPSB1 GAN TRAPPC3L OR2D3 TXNRD1 FAM43A OR6K6 ST3GAL5 MT1F FBXO46 FZD7 KLHL28 DBX1 RPRD2 GIPC3 KRT81 IRS4 GPR161 SP100 MOK SPINT2 RUFY2 CMTM3 RCOR1 ACTR3C OR10G3 ECT2 PNPLA8 DTWD1 TNC LALBA MOB3A CFAP251 GARIN3 C1QA CCND1 LZIC NUP88 ZDHHC3 REEP3 BMP3 FAM117B CYSRT1 LYN CDK5 BCL2L11 GDF15 ITM2A SH3GL2 MSMO1 ATP13A3 CYP2B6 TFIP11 GPER1 GULP1 ZMYM3 RRH OR51B2 MANF SLC25A44 PCNP TMEM65 TIAM1 MED16 CYLC1 SRL PDCL2 HMGCS1 JAK1 VPS33B OR52K2 IL32 NUAK1 CHAMP1 MAGI1 ADAMTS16 IFI44L MVP EZHIP DCLK1 RNASET2 LILRA5 ELK3 ABCA4 HS3ST2 SFMBT1 TEX15 PAMR1 SLC39A10 OR2B6 NME9 LATS1 AP1S1 KLHL24 IL18 SRARP EPHA4 GJA8 TUSC2 SLC8A1 TMEM81 RGS14 OSCP1 KDM5C ADAMTS1 SOAT1 CCR2 STN1 ERI2 YPEL2 MTX2 ELF1 NXPE3 ZYX PRRC2B ATG16L1 MEF2A CHD6 RAB8B KDM5B LIPT2 ARID3B SUSD4 CTSG CASR ARNT ARHGAP30 KBTBD2 CTSK RNF2 OR10X1 TMOD3 SYT11 LMTK2 ABTB2 SMURF2 USP1 LONRF2 CDH1 STAM GAS7 NPEPPS SPATC1L EHF CST4 RAB3D CAPN5 PDK4 CYP17A1 KRTAP10-3 RAB23 CHST11 MAPKAPK2 HGD TMEM100 EBLN2 LPAR1 BMPR2 LRRC32 PXN FEZF1 QNG1 TIMM50 BCAR3 SGO1 SLC38A1 ATF7IP2 VEZF1 REG1B RHEBL1 RAB28 NBAS ZNF696 UBL3 SDHAF2 NT5E ADAMTSL2 CRLF2 TMEM92 ACER2 KLF10 FGF12 GSG1 TGM2 FHIP2A ERAP2 TCEAL3 MRPL16 ALKBH7 EGLN3 DDIT4 GIPC1 TXN POLR3F RIOK3 WDR48 TESK2 NTRK1 ITGA2 ASIC4 INSIG1 PLAC9 OTUD1 RNF144B TMEM263 PEG10 PITX3 BCLAF1 COPB1 RBM27 ERLEC1 CASP9 ERO1B CFLAR SLC6A9 SAMTOR APOL1 PPP3CB TLR8 IFNE TFEC ZNF841 DEXI NIF3L1 FGF10 DLX4 PDP2 GARIN5B MIS18A SLC22A14 OR6T1 FBXL14 ZBTB34 MAMDC2 RAP2B SHROOM3 CEP63 ADAM20 PRDM9 DCPH1 DDX3X HOXA3 PCSK2 SNX12 RAC2 FNDC7 CTDSP2 PTPN1 RNF125 IFT74 SLC12A6 XPOT IFNL1 GJB3 SNAI3 TMCC2 SLC43A2 JHY CRABP1 LCA5 UBE2L3 PRDM12 FUNDC2 MAP3K8 TCP11L2 KPNA2 PPAT SAMD15 PIK3R4 AOAH LMLN SLC2A3 STX7 ADAM8 CTSV RBP1 FAAP24 PF4V1 CCNJL VSIR SNIP1 DDX41 GOSR1 SURF4 KCNMB3 NCEH1 GPN3 AQP3 CRIPT DNAJC28 ZDHHC9 MBOAT1 ITGB5 OR11H4 EMP1 OR1E2 SPMIP3 TDG STAU2 SMYD2 DLX2 VPS33A STOM GLRX HMGB1 DEFB124 PIEZO2 IRAK2 ADAMTSL1 S100A10 DNAJC8 ANLN LRIG1 GDAP2 KRT18 CDH17 KIF17 SHISA9 NR1D1 SLC37A3 SEL1L HINT3 LMO7 MBNL2 RNF11 EPAS1 TACC1 LIFR ATP2B4 LRP1 SOX3 TBC1D13 SULT1A1 AREL1 C5orf52 ZCCHC13 XKR9 LHX6 FANK1 POMK PLS1 ANKRD40 CALML3 STIL TBKBP1 OTOGL VWC2L PTGER2 AAK1 SMPDL3B SERTAD2 PTPN12 TM9SF2 RNF141 RBMS1 MRPL44 CD200 RIMOC1 MED12L IDO2 TMC6 CLIC4 ARL5B GLO1 CLDN5 GRIA1 CEP350 TAB3 GPR6 OR5H6 VIRMA SLC35G3 PGLYRP4 ZFHX3 QKI TMEM60 MINAR2 SPAG6 FBXL13 ZNF697 KRT7 ATP6V1B2 CC2D2B USHBP1 GHRH RNF213 SLC1A4 RGL1 GADD45B MASTL MAGEB5 MCL1 ADGRL3 MMP17 ANKAR DNMBP SUN3 HECTD3 S100A11 CAMTA1 HSPE1 DDAH1 PRF1 CDKN1C SIGLEC5 SMYD1 USP33 KRT14 TMCO2 LIMA1 RNF168 REPS2 WDR25 FLVCR2 SALL2 CDKL4 CCDC197 RAB5B DICER1 RYBP OR51A2 TNS1 NDUFAB1 NFE2L2 HCK CCN2 NRBP1 FXYD7 PARP12 MLANA OCIAD2 DPP8 NSDHL LILRA3 RUNX3 NCKAP1 ITGA9 SLC35D3 GPR162 ASCC1 IKZF1 BST2 FAF2 ZFAND3 PHACTR4 PHC2 SLC29A3 MSX2 GPC4 SLFNL1 SIRPB2 GOLGB1 CPA4 MOB1B DCBLD2 OR2L8 HSDL1 GID4 TRNP1 TSPYL5 TRMO PPARA TMEM223 CATSPERB ENTPD7 TMEM53 MYL9 LPAR5 AHNAK2 UBL7 IFNAR1 PSEN1 CCR8 MVK SGPL1 TOMM20 TBL1XR1 CDCP1 PIWIL2 GBX2 FUBP3 GRAP TMEM54 ASF1B BET1 RMND5A HTR1A CNOT8 PGM2L1 TCF21 NXPH4 MAGEH1 DIPK1B NOX4 SLA GRK5 CKAP2L DERL1 NIPSNAP2 CD163 PPM1A CDKL2 PPTC7 PDGFB UGGT1 H2BW2 EFHD1 APH1A ADORA2B CYP4F3 BEX2 LASP1 MACF1 IGF2BP3 ARFGAP3 TMEM115 CAPRIN1 FAM114A1 PTGIS TXNDC11 ADGRF4 MCF2L2 INIP RBP2 BBX ACP7 RRM2 MFSD2B ALDH8A1 YIPF1 ANKRD46 NCMAP HOXA6 PIN4 NKAP TCAP RP2 ST6GALNAC5 CABP2 WIPI1 LEMD3 TRAK2 MS4A15 VAX2 RNASE10 UBN2 RHOF N4BP1 MXI1 GPR20 IER3 ZNF497 CIB2 HSH2D ACTN4 SOCS2 SLC25A23 RASEF COMMD1 TRIM62 MICALL1 TOMM40 RPE65 CDA OR8J3 YPEL5 ACBD7 RTP4 CDK15 ZFYVE1 C3orf38 LGALS9 CHERP KLHL41 GSN ZCCHC2 RFPL1 GPRC6A WBP1L HSD3B2 SPAST TENT5B PCBP1 ACTN1 MAP2K4 CLEC4E ZNF582 WNT2B IL4R F2RL1
